Paper: PMC8382767
Gene lists read by software from the paper's tables and supplementary files (Rummagene). Names were converted to human gene symbols, whatever the organism studied; row order is not kept.

Column: 41598_2021_Article_96565.nxml--Antibody
Caption: Expression Assay, 20× (cat. 4351370; FAM Dye; Thermo Fisher Scientific), as listed in Table **8**  List of TaqMan Gene Expression Assays used within this studyABCA3CAV1CCL2 (MCP-1)CDH1cKITCXCR4EPCAMFN1 (fibronectin)FOXA2ID2LPCAT1MIXLMMP10NKX2.1PDPNPOLR2APOU5F1SFTPBSFTPCSOX17SOX2SOX9TM4SF1
Genes (11): SOX2, SFTPB, FOXA2, SOX17, SFTPC, ABCA3, CPM, EPCAM, NKX2-1, CAV1, PAX8

Column: 41598_2021_Article_96565.nxml--Target
Genes (20): CAV1, FOXA2, LPCAT1, POLR2A, MMP10, MIXL1, POU5F1, EPCAM, CXCR4, CDH1, SOX17, SFTPC, ID2, SOX2, SFTPB, SOX9, TM4SF1, PDPN, ABCA3, NKX2-1
